Paper: PMC7609819
Gene lists read by software from the paper's tables and supplementary files (Rummagene). Names were converted to human gene symbols, whatever the organism studied; row order is not kept.

Column: Table_1.docx-0-Table_S1_Monoclonal_antibodies_used_for_flow_cytometry_experiments
Caption: h at 37°C with 5% CO2. To assess NK cell degranulation, CD107a-BV786 Ab ( **Table S1**)  Click here for additional data file
Genes (5): NCAM1 CD69 CD19 CD14 LAMP1
